Paper: PMC5976580
Source: Rummagene, which extracts columns of genes from supplementary tables. Genes are given as human symbols even where the study used another organism, and not in the table's order.

Column: mmc2.xlsx-Suppl_Table_S2-Unnamed_21
Caption: samples were processed by filter-aided sample preparation (FASP) with trypsin (Wiśniewski et al., 2009). **Table S1**  Table S1. Full Protein List of RNA/DNA Hybrid Interactome, Related to Figure 2List of proteins identified by MS that make up the RNA/DNA interactome
Genes (417): PAK1IP1, BMS1, WDR55, EMG1, ERH, PDCD11, ZNF616, NOL7, MRTO4, SART1, RAI1, VIM, HSPA4, PSIP1, YTHDC1, FBL, PRDX6, CDYL, GNL3L, HEATR1, ILF2, ZCCHC17, SERBP1, PRPF40A, HNRNPH3, RBM22, SRPK2, DDX18, RRP12, DDX46, DDX50, RPF1, SRSF4, CENPC, CLTC, AATF, KMT2A, CCDC59, HNRNPH1, RBM14, NSD2, LUC7L3, CBX3, NPM1, IMP4, HNRNPM, BUB3, SNRPD2, CEBPZ, DKC1, DDX24, ZMYND11, NOP16, PSME1, CDCA8, RRP7A, RBBP6, ILF3, SLTM, AURKB, GRWD1, TNFAIP2, HSPA1A, DDX21, SNRPC, PLRG1, RBM12B, AP2M1, MBD2, LYAR, H3C15, NCOA5, H1-0, SNW1, UTP18, C1orf35, APOBEC3C, DDX54, ZNF593, MPHOSPH10, CHLSN, CCT4, MAP4, U2AF1, DDX39A, PRDX1, RCL1, PLEC, PPP1CB, UTP15, PRPF8, TARBP2, SRP9, MYH9, VDAC2, PCBP1, UPF1, NHP2, RRP9, LBR, IMP3, EIF5B, SNRPD1, FXR1, SRSF7, MKI67, VARS1, DDX56, XRN2, EEF1G, GNL2, RBM25, RBMX, EIF2AK2, MEPCE, ZC3H11A, EFTUD2, PPP2R1A, ADARB2, RALY, UHRF1, DDX31, PWP1, PARP1, NPM3, HNRNPC, SAFB, GNAI3, CBX8, CDC40, RUVBL2, SURF6, FIP1L1, SNRPG, YBX1, STRAP, HNRNPU, RSL1D1, DNTTIP2, WDR12, TCP1, ELAVL1, PFN1, RRP15, ALDOA, ADARB1, IGF2BP3, SRP14, KRI1, RSL24D1, NOP2, NAT10, FTSJ3, CRNKL1, ZNF512, NOC4L, RACK1, ALYREF, GNL3, MND1, GPATCH4, SNRNP70, H1-10, NVL, PHIP, PSMC3, DDX17, KCNK1, CENPV, PRPF19, SNRPD3, YBX3, MYO1C, HNRNPR, HNRNPA0, NUMA1, USP10, TRA2A, BRD7, GAR1, CFL1, RRP1, HNRNPH2, EPHB6, CHTOP, DHX15, YWHAE, LARP1, TAF15, TOP2A, ACIN1, EPPK1, HSPA8, RBMXL1, SNRPA1, NOP10, DCAF13, EIF6, RRP8, EIF2S1, UTP4, CLIC4, ZNF207, PTPRC, CDC5L, BAZ2A, TSR1, SENP3, MATR3, ZNF668, U2SURP, SYNCRIP, SRPK1, WDR3, HSP90AB1, RIOX1, NIFK, BAZ1B, FUS, ADAR, WDR46, SRSF1, HNRNPUL1, TSLIG3A, NOP56, ISG20L2, PUM3, PWP2, PES1, PABPC4, MAK16, PRKDC, MACROH2A1, PCNA, EIF3D, RTRAF, INCENP, EIF3F, PRPF4, SRSF11, SSRP1, DDX27, SON, PRPF3, PA2G4, EBNA1BP2, MCM3, PGAM5, DDX1, NKRF, UTP23, SRSF9, HNRNPAB, USP36, DEK, HNRNPA3, CWC25, NXF1, AHCTF1, DDB1, PPAN, GTPBP4, FKBP4, SNU13, SRRM2, KPNB1, DPYSL5, CCT8, STAU1, DDX23, DNMT1, DDX5, ZNF800, MYBBP1A, ARGLU1, CDYL2, CCDC137, XAB2, IGF2BP1, THRAP3, PINX1, RBM39, BRD9, SP110, RCC2, NONO, LLPH, ZC3H15, SPOUT1, EEF2, SUV39H1, WDR36, PTBP1, PAFAH1B3, YWHAG, NACA, PPIA, DHX36, HNRNPK, UTP11, WDR75, SNRPF, NGDN, UTP14A, NOL10, U2AF2, ZNF326, RRS1, CCDC86, NUCLEOLIN, G3BP2, SLC25A5, DDX6, NUCKS1, SCAF1, CTCF, CMAS, DDX47, RBM8A, NOC3L, ENO1, ASNS, KIF23, EIF3I, MTREX, CBX5, ZC3HAV1, PGK1, DDX39B, HNRNPD, AKAP17A, TTF1, WDR74, SRSF6, NOLC1, TOP1, SNRPE, SAFB2, RBM15, NOP53, NLE1, SRP72, STAU2, DHX9, SNIP1, POP1, DDX52, FCF1, PABPC1, MFAP1, WDR43, TCOF1, SART3, SRRM1, RAB7A, PARP2, MCM5, TRA2B, CORO1A, CCT3, SMARCA5, CCT2, LARS1, SUPT16H, NOL11, COIL, SNRNP200, REXO4, RBM34, MED19, DDX41, TBL3, PPIG, DNAJA3, SRSF5, MOV10, DHX30, NOP58, BRIX1, KRR1, RNPS1, TENT4B, H4C1, SFPQ, ZNF280C, HNRNPL, HNRNPDL, ABCF1, RBMX2, NOL12, SND1, STRBP, EIF4A3, RBM28, RRP1B, NSA2, ZFR, CCT6A, SF3B6, HP1BP3, TARDBP, PHGDH, PRP4K, RSBN1, FRG1, NCBP1, KNOP1, H1-5, UTP6, SF3B2, NOL6, RPF2, RARS1, SRSF10, HNRNPA2B1, FBXO31, HNRNPF
